Paper: PMC7994374
Gene lists read by software from the paper's tables and supplementary files (Rummagene). Names were converted to human gene symbols, whatever the organism studied; row order is not kept.

Column: mmc2.xlsx-Table_1-top_100_expressed_genes_in_human_astrocytes
Caption: and Vamp2 were within the top 100 expressed genes in the mouse cortical neurons (**Table S1**)  Table S1. Expression of neuron and astrocyte-enriched genes, plus secreted matrix components, related to Figure 1
Genes (100): ACTA2 ACTB ACTG1 ALDOA ANXA2 ANXA5 APLP2 APP BGN CALD1 CALR CALU CANX CCL2 CCN2 CD63 CDKN1A CFL1 CLIC4 CLU CNN3 COL1A1 COL1A2 COL3A1 COL4A1 COL4A2 COL5A1 COL6A2 COL8A1 DKK3 DPYSL3 EEF1A1 EEF2 ENO1 FKBP10 FLNA FN1 FSTL1 FTH1 FTL GAPDH GFAP GJA1 HSP90AB1 HSP90B1 HSPA5 HSPA8 HTRA1 IGFBP3 IGFBP5 IGFBP7 ITGA11 ITGB1 ITGB5 LDHA LGALS1 LOXL2 MFGE8 MMP14 MYL6 MYL9 P4HB PALLD PEA15 PFN1 PKM PLOD1 PLOD2 POSTN PPIB PRDX1 PRSS23 PSAP RPL3 RPL5 RPL7A RPS11 RPS18 S100A11 S100A6 SERPINE1 SERPINH1 SFRP2 SLC2A1 SPARC TAGLN TGFBI THBS1 TIMP1 TIMP2 TIMP3 TMED9 TMSB10 TMSB4X TPI1 TPM1 TPM2 TPM4 UCHL1 VIM

Column: mmc3.xlsx-Table_2-gene_name
Caption: significantly altering the expression of 62 and 8 genes, respectively (Figures S3B and S3C; **Table S2**)  Table S2. Influence of microglia on the neuronal and astrocyte transcriptomes and vice versa, related to Figure 2
Genes (60): ALDH1L2 ARMH4 ATP11A B2M BCAR3 BHLHE41 BLTP3A BPGM C1S C3 CALU CDC42BPA CHI3L2 COL12A1 CPA4 CSRP2 DIP2C EFR3A ENAH FBN1 FRAS1 GALNT2 GPAM GPR155 GXYLT2 HERC2 ICE1 IGFBP3 ITGA4 KIF3C LDLRAD4 LRATD2 LRP1 LRRC17 MACF1 MAPK1 MFAP3L MYO9A NEK6 NPTN NR2F1 PCNX1 PEAK1 PLTP PTGDS RASGRF2 RASL11B ROCK2 RPL23A RWDD1 SACS SDC3 SLC7A1 SYNE1 SYNM TIPARP TMSB4X TRAM2 USP46 WNK1
